Paper: PMC3380740
Gene lists read by software from the paper's tables and supplementary files (Rummagene). Names were converted to human gene symbols, whatever the organism studied; row order is not kept.

Column: 1477-5956-10-S1-S11.nxml--HG
Caption: 1, PRDM9 covers 1405 hotspots, i.e. its HM number = |HS(PRDM9)| = 1405. Table **7**  Hotspot coverage of JASPAR TFs with high odd ratio scores (JASPAR HG genes). The second column (HM) shows the number of hotspots covered by the JASPAR HG gene in the first column. The third column (| ∩ HS(PRDM9) |) shows the number of common hotspots covered by PRDM9 and the JASPAR HG geneTPAX5KLF4GABPARXRAMYCNSPZ1CTCFESRRBZFXMYCEGR1
Genes (9): CNTN2 AHR ATF4 PRDM9 USF1 ARNT USF2 ETS1 MYOD1

Column: 1477-5956-10-S1-S11.nxml--Genes
Genes (13): ESRRB EGR1 TBXT CTCF MYC SPZ1 KLF4 GABPA MYCN RXRA ZFX PAX5 PRDM9

Column: 1477-5956-10-S1-S11.nxml--Genes_in
Genes (12): KLF4 CTCF ZFX PAX5 ESRRB MYC MYCN EGR1 SPZ1 RXRA TBXT GABPA
